Paper: PMC9519560
Source: Rummagene, which extracts columns of genes from supplementary tables. Genes are given as human symbols even where the study used another organism, and not in the table's order.

Column: 41598_2022_20362_MOESM10_ESM.xlsx-Sheet1-mRNA
Caption: The prediction results of lncRNA-miRNA pairs (Supplementary Table S1) and miRNA-mRNA pairs (Supplementary Table **S2**)  Supplementary Information 10
Genes (699): VEGFA, PHF3, PTPRM, CREB5, PCDHAC2, ENPP4, S1PR1, E2F1, SNRK, BRWD3, ITSN2, KDM4A, PLAG1, RREB1, KLF5, SOX2, MTSS1, APP, ETNK2, ZC3H12C, OSR1, PBRM1, DBT, PRKAA2, SFXN1, LPP, ZFP36L1, SATB2, YAP1, WBP1L, IRS1, PAG1, MYLK, POGZ, MEF2A, UBASH3B, SUZ12, FZD3, KRIT1, LIMCH1, TRIM32, TAPT1, ZBTB18, RORA, APPBP2, HIPK3, PPP1R11, COXFA4, CTCF, POGLUT3, ST6GAL1, VPS26B, SP1, CPEB3, CDCA4, RB1, JAZF1, BCL2L11, SIRT1, HOXA9, SPRED1, FAM135A, SOX11, NACC2, CARHSP1, PLXNC1, ETNK1, KCTD10, HERC4, ZFYVE16, MYO10, BTBD3, COPS3, USP53, C5orf24, MSH2, SESN3, FUNDC2, SAMD12, HOXA5, MBNL3, MAFB, ATXN1L, RAPGEF2, NKX3-1, NCOA2, NGRN, AGO4, RHOBTB1, ZFPM2, SALL1, LSM11, CLOCK, LAMC1, PCDHA5, CHD9, NR3C1, HSPE1-MOB4, CDC37L1, TMEM100, ALCAM, PAXBP1, IL17RB, EHD1, RP2, PPM1K, AMOT, ARHGAP42, POU2F1, PALD1, FAM171A1, MEF2C, PIK3R1, CSF1R, SAP30L, SLC25A25, H1-0, PTPN9, YWHAE, E2F3, CDK17, PKN2, PMAIP1, SMAD1, NUP50, MYB, PRKCE, UBE2D1, GPM6B, LONRF3, IPO5, SLC1A2, ETS1, USP42, BTG2, SOCS3, NUMB, HIF1AN, STAG2, USP5, ZNF804A, TLL1, EZH2, SMAD2, KRAS, ARFGEF1, GRB10, RASEF, BICD2, IL12A, CHD8, CUL3, MECOM, DPP8, RCN2, HIPK2, ZNF367, RAB11FIP2, FYRD1, RNF123, GOLGA7, CHL1, OLR1, ANKRD46, LIN7C, STRN3, C1orf21, MYCBP, TCF12, CARD11, G6PC3, CSF1, RECK, SLC52A2, APC, EGLN3, P4HA1, RHEB, PDK4, CCNT1, DHX40, OCLN, PHC2, PLEKHA1, ZBTB20, BAP1, HNRNPA3, NSF, VPS37B, FRS2, RBM47, EVI5, NACC1, PPP6R3, ZFX, MSI1, TIMP2, FKBP1A, LATS2, TMEM170B, DDAH1, STAT4, CLIC4, CCNK, CRKL, RAB5C, CADM1, RTN4, FBXW7, MORC3, HNRNPF, B4GALT6, MTMR3, PIP4K2A, BACH1, PFN1, RTN3, PAN3, DDIT3, RNPS1, KDM3A, MEGF9, TMEM170A, ZFAND4, CCNJ, LRRC59, NTRK2, GABRB1, ZBTB34, RASGRP1, NTF3, SNX5, AMFR, PHF13, RDX, MYLIP, H2AZ1, PRKAA1, DET1, LIFR, ASH1L, LRRC1, RAB11FIP1, TSHZ3, RBAK, DNAJB1, NFE2L2, QKI, PCDHA1, SLC7A1, SYDE2, CTDNEP1, NCOA1, ATOSA, GID4, ARID2, MSI2, DCBLD2, PCDHA2, PPP2R2A, MFSD6, MTMR12, KBTBD6, RARG, FGF7, TMEM132B, SLC12A7, RAB5B, NFAT5, WWP1, MARCKS, MBNL1, PAIP2, RAB3B, STK17B, MYCN, ATXN1, FOXK1, RAP2C, CREB1, PCDHA6, PKM, RBM27, TGFB2, RAB2A, ZNF704, HECTD2, GATA6, KDM5A, RAP2B, OBI1, ITPR1, BCL7A, MOB4, FNIP1, NDRG1, PKP4, FNDC3A, TNRC6B, HNRNPA0, TGFBI, TOMM20, THSD7A, MLEC, SLC35D1, ADNP, CHAF1A, SKP2, BMF, SPI1, NRP1, ACER2, GMFB, NFIB, TM9SF2, LPCAT1, PRELID2, E2F2, DENND6A, HBP1, RASA1, YTHDC1, ZBTB39, THAP1, CCL1, MCFD2, SMAD7, SOX5, ZBTB38, KIF16B, WIPI2, PANK1, CCNE1, ZCCHC3, HIF1A, SMARCA4, TET2, DICER1, PTP4A1, B4GALT5, PCDHA10, CREBL2, FBXO11, FASLG, INO80D, MED1, NCOA3, YOD1, ZNF207, SESN1, PPP1R15B, RCC2, ARRDC3, YTHDF3, WWC1, INPPL1, MIPOL1, RICTOR, BAHD1, H3-3B, SUCLA2, MAML3, TIAM1, LRRK2, HECTD3, FOXO3, TMED5, CCND1, MAP2K3, KDM1A, TCF4, DDIT4, RALGPS2, CAPZA2, PPP1R12A, MMD, PDIK1L, PCDHA13, EDN1, TGFBR2, TERF1, PPARD, NET1, NT5C3A, RUNX2, MAP2K1, TP53BP2, HMBOX1, TESK2, LRRC57, DUSP8, TET3, SMAD5, TFAP4, ZEB2, LYSMD3, TIMP3, RBM20, BBC3, MET, TBX18, FOS, LRP1, CHD7, WDR44, SAMD5, SMYD4, DYRK2, STK40, ZFYVE9, VSNL1, PXMP4, CSNK1G2, HDAC4, ESRRA, TMTC3, TBXA2R, WNK3, STAT5A, ZFHX4, SATB1, BAG5, ESRRG, MMP16, IER3IP1, C3orf18, SEC24A, PLD1, UBE2A, DMTF1, ALDOA, MYBL1, CDC25A, ZNF800, EZR, BRD3, LRIG2, SH3BGRL3, FOXF2, RASA2, MAP3K10, CEP55, SCRN1, CYLD, CBX4, SECISBP2L, PDE12, MSMO1, NANOS1, ZEB1, FOXP1, STOX2, DR1, SPRY2, CUL2, ESR1, RNF4, KLHL15, KIT, EEF2, PCDHA12, DMD, CAB39, CTSB, TP53INP1, ZFP36L2, TAB2, ZSWIM6, ARHGEF26, EPHA2, TBC1D22B, TNKS2, PTBP3, ADAM10, GLCCI1, PTPRJ, IKBKE, LRRC4, KIF3A, IRF2BP2, RASSF8, COL4A1, SNAI1, AP1S2, CCNT2, HNRNPK, SIX4, WWC3, ELL2, CUL5, NFIA, RMND5A, ATXN7L1, QSER1, ZCCHC2, EDC3, PARD6B, ATP8A2, STAT3, ANLN, KANSL1, CITED2, CREBRF, KLF6, PRKRA, CDKN1B, TRIB1, PCDHA8, ANKFY1, PANK3, BZW1, RCOR1, EDEM1, EOGT, ZNF652, KLF13, SERTAD2, OGT, PHLPP2, ST6GALNAC4, NAA30, SLC33A1, PIGA, HOXA10, BCAT1, GRIK3, M6PR, FRAT2, ADCY6, UBR3, YWHAZ, SOCS6, TAOK1, ZIC3, PCDHA4, DDX3X, YWHAG, TET1, CKAP5, PBX3, TLE4, TADA2B, KPNA2, SLC1A5, ZBTB7A, NOVA1, CALN1, MAP3K4, RARB, SUN2, SPAG9, NFIC, FOXK2, PRDM4, VASH2, CS, CREG1, EPHA4, PTPN4, PAPPA, TMCC1, PDCD4, NRN1, BAMBI, GNA13, FMNL2, PCDHA11, DAB2IP, FGF9, LCLAT1, EPHA7, EFNB2, PDE3A, BTG1, MAP3K8, ARID1A, TFDP2, ARL5B, ERBB3, MAPK10, ZDHHC18, DDX5, NPTX1, UBTD2, ZNF711, YES1, PCBP1, CCND2, WEE1, TSPAN14, BMPR2, ITK, PELI1, STMN1, JAG1, MITF, PEA15, KIF23, ANKRD13C, CENPF, MYO5A, ARPC5, UBN2, SFPQ, UBE2Q1, LHX1, LCOR, SCD5, MAPK1, SOWAHC, MSN, CCNG1, CEBPB, CDC14A, MEIS1, ZNF236, PTEN, DLC1, ZMPSTE24, KBTBD2, CHSY1, PPM1L, NPEPPS, TTN, HNRNPU, RAP1B, TRPS1, INPP5D, FBXO28, E2F6, HNRNPDL, PCDHA3, DDX6, PICALM, GNAS, AAK1, SMAD4, PPP1R18, LSM14A, XIAP, ANKRD11, ACSL4, GJC1, ALK, TNPO1, IGF1R, MTDH, NOTCH2, ZC3H11A, MTHFR, PXN, JARID2, BCL2, JPH1, MAP3K1, SESN2, DENND5B, THBS1, PTPRD, BRWD1, PCDHAC1, NAA50, FLOT1, TSKU, PCDH8, CBL, PURB, NUFIP2, VGLL4, RGS2, YWHAB, RNF111, SNX4, ANKRD12, KLF12, MYO1D, MAX, ZNF449, PCDHA7, ELAVL2, SLC2A3, KLHL42, EIF4EBP2, FOXO1, AKT3, SLC16A10, SOCS1, LCORL, ZNF326, ADAM17, RNF44, PEG10, HIVEP2, ACSL1, CCL20, SMARCA5, MIDN, NR2F2, NABP1
